Paper: PMC6865073
Source: Rummagene, which extracts columns of genes from supplementary tables. Genes are given as human symbols even where the study used another organism, and not in the table's order.

Column: ol-18-06-6057.nxml--Gene_mutation
Genes (5): CEBPA FLT3 NPM1 WT1 YES1
